Gene lists read by software from the paper's tables and supplementary files (Rummagene). Names were converted to human gene symbols, whatever the organism studied; row order is not kept.

Genes (19): ACAT1, ALDH2, ALDH7A1, CCL3, CSF1, DUSP7, EHHADH, HACD4, HADH, IFIH1, IL1B, MAPK14, NLRP3, NLRX1, NOD2, PAK6, PECR, PGLYRP1, TNF
Column: 41598_2022_17531_MOESM6_ESM.xlsx-Sheet1-Unnamed_0
Caption: resulting cDNA products were used for Quantitative real-time PCR analysis with gene-specific primers (Table **S5**)  Supplementary Table 5

Paper: PMC9338951
